Paper: PMC12534568
Source: Rummagene, which extracts columns of genes from supplementary tables. Genes are given as human symbols even where the study used another organism, and not in the table's order.

Column: 42003_2025_8877_MOESM3_ESM.xlsx-Supplementary_data_4-Figure_2A_Gene_differential_expression_of_fatty_acid_metabolism_pathway; 42003_2025_8877_MOESM3_ESM.xlsx-Supplementary_data_5-Figure_2B_Survival_analysis_of_fatty_acid_metabolism_pathway
Genes (153): EHHADH RDH11 IDH1 MGLL NSDHL ETFDH CEL MLYCD PDHB ACOX3 ME1 CBR3 HMGCS1 ALDH7A1 CPT2 CD36 HSD17B7 PDHA1 CRYZ ACSS1 ALDH3A2 IDH3G ADH1C FASN ADH1B BLVRA ACSL1 MIX23 HIBCH CD1D YWHAH AADAT HSD17B4 ALDH1A1 ACAT2 D2HGDH HMGCS2 GABARAPL1 ACO2 LGALS1 DHCR24 CA2 RETSAT CPT1A GPD2 ALAD HADH CA4 SUCLG1 ADH5 ACOT2 G0S2 SDHA HMGCL KMT5A IDI1 S100A10 HADHB GRHPR GSTZ1 ADIPOR2 UGDH BPHL SLC22A5 ACADM ELOVL5 FABP2 FH GCDH GPD1 AOC3 ACAA2 INMT OSTC CPOX ERP29 ENO2 SDHC CRAT BCKDHB ODC1 HCCS AUH ACADS HSP90AA1 FABP1 MDH2 SERINC1 NCAPH2 ECI2 IL4I1 ACSL4 ACOT8 ALDOA ACOX1 GLUL ACAA1 UROD PTS SUCLA2 MAOA ENO3 RAP1GDS1 SMS ADSL SUCLG2 PPARA ALDH1B1 REEP6 ACADVL ACAT1 METAP1 HSD17B10 APEX1 ACSL5 UBE2L6 DLST ECI1 ALDH2 HSD17B11 NBN DECR1 ALDH3A1 ECHS1 HPGD MCEE HSPH1 LDHA NTHL1 MIF ACSM3 HSDL2 ACADSB VNN1 TP53INP2 MDH1 UROS ACSL6 ECH1 TDO2 DLD PCBD1 PRDX6 ADH6 ALDH9A1 PSME1 CBR1 HADHA ACSL3 PTPRG EPHX1 IDH3B SDHD

Column: 42003_2025_8877_MOESM3_ESM.xlsx-Supplementary_data_38-Supplementary_data_38_The_primer_sequences_of_the_target_genes
Genes (7): CPT2 GPAT4 GAPDH GPAM ATG5 GPAT3 GPAT2
